Source: Rummagene, which extracts columns of genes from supplementary tables. Genes are given as human symbols even where the study used another organism, and not in the table's order.

Genes (37): INPP5D ABCB4 ITPR1 LLGL2 CD72 SAV1 ACACA NPR2 CXCR4 SLC2A2 IRF3 KCNN4 RAC1 CCR6 BRAF RIPK3 CD22 PIP5K1C RPS6 PLCG2 ITGA4 CXCR5 MYC PRKCA CD79B INPP5B IGF1R PRKCI BCL2 ZNF274 PCK1 CD79A GSN CCR9 CTLA4 CNR1 FCGR2B
Column: pone.0187572.s004.xlsx-Table_S8_-_Spots_A-Unnamed_2
Caption: in the studied diseases (the complete list of pathway sinks is available in the **S4 File**)  Sink-spot association.(XLSX)  Click here for additional data file

Genes (111): MAGED1 TSHR DRD1 GALT RXRA CCND1 NKD1 AXIN1 CDK1 SNAI2 PLN NCAM1 BMP2 NRCAM MAPK14 PCK1 GRIN2A NOTCH1 CDH15 KCNJ3 CALY PLA2G4B ITPKA STAR CDH4 TRPM5 CDH5 BIRC5 NPY LRRC4C CRB3 CLCA1 FSHR CYP1A1 CADM3 PDE1C TPCN2 AGRP CD27 SOX2 CCL13 CXCL12 MATK GLI2 MYLK4 SLC6A3 BBC3 LHCGR NTNG1 KCNQ1 SLC51B CDH3 TNFRSF18 FASN ITGA7 CAMK2A PTPRF RIMS1 CCL19 CCR7 ACOT2 DAG1 CLDN24 TACR2 BCL2L11 CDH2 PRLR ATF4 F2R FGF1 CCL21 IL20RA BIRC2 ENAH RHOA OXTR RYR2 UNC5D KCNJ6 GCK CCNE1 CYP3A7-CYP3A51P MAG CNTN1 BMP4 WNT4 PARD3 NOS1 RAPGEF5 CYP17A1 ADCY1 MYC CDK2 EDA2R KCNJ1 FOXO3 CACNA1C L1CAM ETV6 CLDN11 HSD3B1 CCR8 ANAPC10 GATA4 PKLR AFP CNTN2 CYP19A1 PPARGC1A FUT1 PTGFR
Column: pone.0187572.s004.xlsx-Table_S9_-_Spots_B-Unnamed_2
Caption: in the studied diseases (the complete list of pathway sinks is available in the **S4 File**)  Sink-spot association.(XLSX)  Click here for additional data file

Genes (89): CTTN EGFR NFATC1 MAPK14 HAP1 ESAM AQP5 ERBB3 THRA TRPV5 GNA13 BDKRB1 CFTR RYR3 ARHGDIA MYH6 KCNJ3 PLCB1 GJA1 ITPR1 PTK2 YWHAE ITGAM MAPK8 YBX3 ITGB3 ESR1 BCL2L1 TG AFDN PTCRA MAPK1 EPOR PRKACA ITGA9 IGF1 CACNA1C TBXA2R TJP1 SELPLG SLC2A1 CYP26A1 ARPC5 THBS1 ABL1 IL17RB CALD1 MPL RYR2 GP6 ITGB5 C9 CR2 CLDN24 SELP RCAN2 ITGA2B NFATC2 IGSF5 MTOR IL22RA1 KCNMA1 G6PC1 VCL THRB PER1 MPDZ VANGL2 PARD3 PRKCA CYP2A6 SDC1 GP5 TRPV6 JAM3 MITF CBLC PFKP TJP2 AQP2 INS RAB3A PFKFB2 SLC9A1 TNFRSF4 JAM2 CAMK2A PDGFRA GNAI1
Column: pone.0187572.s004.xlsx-Table_S10_-_Spots_C-Unnamed_2
Caption: in the studied diseases (the complete list of pathway sinks is available in the **S4 File**)  Sink-spot association.(XLSX)  Click here for additional data file

Genes (108): IL10RA CYBA CCL3L3 CAMK2A CREB3 MAX PAK1 PLA2G4B BCL2A1 MYO10 CDC25B CCND1 GSN ELK4 ELK1 CD36 ARF6 ETS1 FCER1G PLA2G6 STK3 TSPO C5AR1 TRPV1 CFLAR CDKN1A NFKB2 IRF3 TRAF1 FOSL1 IL12A PRKCA TNF CD86 STAT1 EIF4E NCF1 VCAM1 SNAP25 CD80 PSTPIP1 CASP1 RXRA FCGR3A RAC1 RAB5A MAP4K2 ICAM1 FOS CCL4L1 CSF2RA PLAU KCNJ1 DPYSL2 PTK2B BCL2 CCL5 RHOA MAPK14 STAT5A NLK PLXNC1 CSF2RB CASP7 TP53 CRK ITGAL TNFRSF1B IRF7 XIAP AKT3 DFFB MAP2K1 AMPH TNFRSF10C ACTB CSF2 RPS6KB1 CASP5 IL6 MAPK1 NFKB1 F11R MAPK8 CD40 CSF3R MAPK7 FLNA PECAM1 CASP3 TYRP1 IL4R ITGB2 JUN GADD45B SORT1 JUND ARPC5 DCT IFNB1 NFKBIA GSTO2 TNFRSF1A GAB2 BAG4 CASP6 ATF4 LILRB3
Column: pone.0187572.s004.xlsx-Table_S11_-_Spots_D-Unnamed_2
Caption: in the studied diseases (the complete list of pathway sinks is available in the **S4 File**)  Sink-spot association.(XLSX)  Click here for additional data file

Genes (43): EIF4E SORT1 CASP1 PTK2B PRKCA PLA2G4B CREB3 PSTPIP1 ARPC5 MAPK7 MAPK14 CSF3R MAPK8 FCER1G PECAM1 IL4R LILRB3 IL10RA PLXNC1 AMPH GAB2 TSPO AKT3 DCT ITGAL CD36 CSF2RA DPYSL2 MYO10 F11R ARF6 GSN ITGB2 CSF2RB SNAP25 MAPK1 NFKB1 ICAM1 TYRP1 RPS6KB1 RXRA CASP5 FCGR3A
Column: pone.0187572.s004.xlsx-Table_S12_-_Spots_E-Unnamed_2
Caption: in the studied diseases (the complete list of pathway sinks is available in the **S4 File**)  Sink-spot association.(XLSX)  Click here for additional data file

Genes (39): RAC2 TEK LDHA ENO1 NOS2 CREB3 GAPDH EPO ANGPT1 FLT1 TF NOS3 PXN GNAI1 LTBR PGK1 NPPA SLC2A1 CDKN1A EGF ATP2B1 TFRC HMOX1 SERPINE1 PFKFB3 WAS RAC1 PFKL CRK HIF1A EDN1 STAT1 BCL2 VEGFA TIMP1 ALDOA HK1 PDK1 CDC42
Column: pone.0187572.s004.xlsx-Table_S13_-_Spots_F-Unnamed_2
Caption: in the studied diseases (the complete list of pathway sinks is available in the **S4 File**)  Sink-spot association.(XLSX)  Click here for additional data file

Genes (114): EIF4B BAD CD22 CDC42 PRKACA IL7R TRPC1 IL2RG RPS6KB1 PLCG1 RAD21 KLRC2 RORA ITGB7 PLAUR ITGA6 CDKN1A PTPRM F8 RBL2 PPIP5K2 CD6 KIR2DS2 CCNG1 PXN ZMAT3 NFATC1 CHUK BNIP3 FBP1 G6PC1 PMAIP1 MCM2 ADCY5 CACNA1A AKT3 OCLN ATP2A2 PCK1 ID1 GRB2 RCHY1 IL2RB IL18R1 EZR IL6R FXYD4 E2F4 TP53 EIF4E ACTN4 IRS1 BHLHE41 SMAD2 DDB2 ITGA4 IL23R PDE3B PERP ITGB4 FOXO1 NFKB1 CD3E CRY1 IL2RA SMAD7 IL12RB1 SH2D1B DLG1 ARAF ATM LPAR6 ATP2B1 GLUD1 NCR3 FYN RAP1A MARCKS BID ROCK1 EIF4EBP1 NLK CASP9 PLCL1 ADCY1 PER1 CFL1 CASP3 FASLG CD247 TGFBR2 SIAH1 ACTB GSK3B IGFBP3 CARD11 CD40 CDKN1B KIF5A IL21R HSD17B2 CD2 ICOS IKBKG PPARGC1A PTGDR NFATC3 SCN1A CD40LG CBLC INPP4A TH CCR5 MSN
Column: pone.0187572.s004.xlsx-Table_S14_-_Spots_G-Unnamed_2
Caption: in the studied diseases (the complete list of pathway sinks is available in the **S4 File**)  Sink-spot association.(XLSX)  Click here for additional data file

Paper: PMC5669448
